Paper: PMC6326012
Source: Rummagene, which extracts columns of genes from supplementary tables. Genes are given as human symbols even where the study used another organism, and not in the table's order.

Column: 424_2018_Article_2231.nxml--Gene_locus
Caption: Clinical hypophosphataemia (see Table **2**)  Genetically determined hypophosphataemic disorders with their phenotype Online Mendelian Inheritance in Man (OMIM) numbers; the genes involved together with their MIN numbers and the chromosomal locations of the genesPHEXFGF23DMP1ENPP1SLC34A3CYP27B1VDRCASRPTHR1SLC34A1SLC9A3R1FGFR1INPPL1NRASGNASNF1NF2
Genes (17): NRAS GNAS NF1 DMP1 SLC34A1 NF2 ENPP1 PTH1R CASR CYP27B1 NHERF1 INPPL1 SLC34A3 PHEX FGFR1 FGF23 VDR
